Paper: PMC12784845
Source: Rummagene, which extracts columns of genes from supplementary tables. Genes are given as human symbols even where the study used another organism, and not in the table's order.

Column: animals-16-00082.nxml-Table_2-Name
Genes (6): AQP3 GAPDH IL10 MYD88 NOD1 TJP1
